Paper: PMC4895220
Source: Rummagene, which extracts columns of genes from supplementary tables. Genes are given as human symbols even where the study used another organism, and not in the table's order.

Column: srep27411-s2.xls-Table_S5-Unnamed_5
Caption: Supplementary Dataset
Genes (1100): OR51B6, ZFPM2, CLPX, PRODH2, COPS3, MRPL19, TRIM77, EFS, CD276, RUNX1, AGAP2, OR4F17, OR9A4, EDA, SLC27A6, OXCT2, MYT1L, SNX18, STK17B, ZZEF1, CNOT3, MED12L, TEX13A, MOGAT1, XRN1, ZNF534, CEP250, MMP1, SNX13, PCDHA10, ADSS1, HEATR5B, MUC22, FPR3, CHRNG, SFMBT1, FSCN3, SMPD4, HMOX1, CNTN1, ANKRD36B, CLPSL1, SKOR1, ATP7B, TMPRSS9, GRIN2B, KRT73, TYSND1, NEK1, RPGR, HSD17B4, FAM221B, CACHD1, TLR2, ARL13B, AIMP2, TCAF1, NKPD1, LRP1B, PAX4, LRRC8C, RESF1, ZC3H10, KRT16, SRRD, GOLGA6L4, GLIS3, IGBP1, NPHP1, PRDM8, SLC16A6, ARAF, ANKRD65, PTPN11, HAO1, CC2D2B, ZNF99, SLC12A8, CFAP46, DGKQ, TARS3, COL1A1, NUMB, INTS4, PDHA2, SLC9A1, DRD2, ANAPC1, C6orf52, ID4, CDKN2A, COX4I1, PSD3, TNS4, POGLUT1, VEGFA, EIF3B, CHST9, TMEM61, MUC4, OR4D2, MYOF, KCND2, RO60, NUDT5, KCNE2, KIAA0825, BRD10, KDM5B, LAMB2, SUCLG1, FBXL17, MEIOC, BTNL9, PGLYRP2, LRCH4, ZNF83, TRRAP, SYPL2, TIGIT, ITGA9, CNOT1, MYO18B, RNF103, ZNF343, CDC45, FMN2, CFD, RTL1, BLTP1, OR4F5, TECTB, KIAA1755, MCM9, UBQLN3, APC, RASA1, CBY2, MDN1, WNT2, TMLHE, RAD51C, PIAS4, TBC1D3C, SLC30A3, ALKBH4, DENND5A, EPHX1, UBE3C, VWF, GOLGA8A, EXTL2, DLL3, GJC2, DLG3, CACNA1A, FSIP2, SEMA4F, NMRK1, SPATA31H1, SPTBN4, GLB1L2, NCK2, BEND7, TIPE3, TAS2R30, TRIM11, PAK6, POTEC, PXDN, NPHP4, CDHR4, VILL, SPMIP5, PIEZO1, ARMC3, ACE, SYNE2, PNPLA2, ALKBH6, PAX8, PCDH1, CLPTM1, CCDC7, UBXN11, ARAP2, SYT16, IFT88, TBC1D17, NLRP2, VPS13D, SNCAIP, LYPD3, AOC2, NANS, SATL1, MAS1, PCDHB10, SEMA4D, PAPPA2, MRRF, ATXN7, ZNF764, EXD3, KCNIP4, TTN, GRM7, FN1, HIVEP3, ZNF729, THOP1, ODAD1, MBOAT7, EZR, CENATAC, MAL, TUBGCP2, CCDC40, STAP1, CTBP2, PDE4DIP, SYNPO2, CPT1C, NRXN1, NLGN1, PAX3, ZNF780A, SCUBE2, JMJD8, VARS2, HEATR5A, HCRTR2, DCHS1, C14orf93, KIF12, TBC1D3G, ARID1A, CLEC4M, FOXD4, MUC2, MMP8, PCDH9, OR1K1, DYNLT2, NOTCH1, PTPRN2, XKR3, ABCB1, TOMM70, HERC1, C1orf94, AP2A1, BTNL2, HRNR, TBC1D24, MUC16, MYBPC1, HEG1, OR2L8, SPHKAP, SPATA31A3, MAG, SLC27A2, WDR35, ALS2CL, FLG2, DISC1, ZMYM5, DSC3, APOB, OSBPL3, EGFR, NKX2-3, STAT2, KLHL20, JADE2, TBC1D3B, OR4F6, ITPR2, TNXB, CDC34, RIMS1, DLGAP1, PLCH2, MTMR7, PCLO, LPO, ZNF600, FRAS1, CEP192, MUC12, TRMT2A, CWH43, IRF4, LINGO4, CRACDL, WFDC10B, SYCP2L, TIAM1, CDHR5, NTN5, NOS2, CNTRL, LTB, HOXA1, ADCY6, PAX1, ANKRD26, ATXN2L, MTRF1L, MRPS5, LNPEP, PHTF2, TONSL, MFAP5, RALYL, PTPRB, FOXH1, KCNQ2, HINT2, PHLPP1, MRPS25, ZNF22, HGF, PUSL1, FEZF2, HELZ2, DHRS12, PKD2L2, KIF7, SLC7A10, GCFC2, MAGEC3, IL17A, ABCA12, BORA, COL28A1, SLC12A5, OR4B1, CCDC88B, HSPA12A, COL6A2, TCHH, IL1RAP, NDUFAF5, HSF5, SCIN, SMTN, RGPD4, SLC13A3, C8orf76, SCYL2, VWA3A, KIF26B, NUP188, OR4K15, WBP1L, SLC6A3, VIL1, MTBP, TRIM35, APOBEC4, OLFML2A, BRWD3, DNAH3, NOX4, NUDCD2, CRB1, AP1S2, CFAP74, RASIP1, MPDZ, CDHR3, TNF, GLT6D1, ZBTB41, NAV3, RET, IHO1, KBTBD6, TDO2, ADAMTS14, METTL15, FSD2, FAM47B, STARD9, MREG, TTBK2, OR4C16, POSTN, VAV1, TTLL9, HHIPL2, SCPEP1, PYCR3, SNPH, DNAI4, TMCO1, TLL2, STRC, LIPH, CYP11B2, TACO1, ANKLE1, HGS, ALDH3A2, XYLB, TG, C3orf18, CTAGE6, GPBP1L1, LAMB3, ANKRD12, SEC24A, ZNF891, CAT, AMOT, ENKUR, SPEG, KMT2B, AKR1D1, SNX30, MDFI, CHD3, ZC3HAV1, HDAC4, LCN1, AGXT, PLA2G4C, NR1I2, FAM186A, TCP1, ZNF300, TNFRSF21, MYH7B, TMTC3, BLOC1S2, STAB1, SNX15, TTYH1, SLC25A43, FAM13B, TMEM145, NCOR1, AGRN, GLCE, MRPS27, HSD17B1, HLTF, SPATA24, TANC2, RIMBP3, ABCA3, PLEKHA8, PDE5A, FAM47C, MMACHC, ADAMTS18, PRAMEF4, TECRL, ARHGEF28, PSMD4, CROT, WDHD1, DKK1, KCNH4, CDH16, TBX18, ISCU, H3C10, WDFY4, SYNPO, ELFN2, MICAL2, GALM, TIMD4, MN1, NFE2L3, FAM234B, FBXL7, TBC1D2, LLGL1, TBC1D26, SUSD5, FLT4, PCK2, PDE10A, TRIP4, MACC1, FCGBP, PARD3, SNX14, TMEM132B, AHNAK2, ATAD2, BTN1A1, DYNC2I1, VWDE, GPR68, LIPT2, NPM3, OLFML2B, DNAH1, KIF21B, PASD1, AQP8, DNAH14, PRRC2A, RXFP1, AP3B2, PROM2, SHOX2, SPAG16, CSMD2, OLFM4, ELAVL4, GALNT7, CHAMP1, KCTD15, EPC2, USP34, PKHD1L1, QSOX2, PPP1R18, PRB2, ZNF296, TEX26, HP1BP3, SLC7A7, RHBDL3, FHIP1B, SHB, TNFRSF14, RTL8A, PSG8, SHROOM3, RELN, TACC2, DNHD1, LEMD3, CENPQ, SCN11A, FANCB, KIFBP, KMT2C, IRX1, AK8, NALF2, POM121, TUBA3C, CACNA1H, SLC22A17, CNTN5, KNG1, FOXD4L5, KRTAP5-2, AKAP11, ATR, NLRP4, COL1A2, ZNF676, EXOC8, CD96, HOXD3, RPS6KA4, CMKLR1, RANBP6, ADCY1, NPTXR, TMPO, FLRT3, ZNF860, WDR44, SLCO3A1, LILRB4, FYN, POLE, ADCY9, IQGAP2, ADGRG6, NR5A1, HMCN1, SLC9A7, RRP1B, TSSK1B, CACNA1I, RAD9B, PCSK9, CNOT2, SLC38A11, TSLIG2, SLC2A13, MUSK, AMY2A, ABCA10, EIF2A, CWC22, PCDHB12, PNMA8B, LAMA1, FNDC3B, ABCD2, LILRB2, MAST2, KIF2B, PIK3R4, PEX1, LRRC8D, PCNT, C2CD4A, OR10K2, NEB, MCF2L, RGMB, NAPSA, KLHL2, FLVCR1, MYO1H, MALSU1, GPR148, CDKL5, A3GALT2, KCNA1, HDGFL2, UNC80, VAT1L, DYM, C21orf91, INTS11, SHISA6, PCDHGB1, PNP, CNOT12, MISP, KCNA5, CLCN3, BRD1, IER5, SLIT2, FER1L5, DKK3, UBA1, EML5, ADGRV1, NQO2, ZNF814, SYNE1, DOK5, PADI1, TTC34, BABAM1, TMIGD2, BMS1, RIMBP2, WDR45, PSAPL1, IGDCC3, KDM4B, ADGRL3, ZNF646, QPCTL, GPR63, SIDT2, IFNLR1, RNF145, GLYCTK, KRTAP4-2, TAS1R2, MYH6, CHD7, CUL4A, IQUB, BBS4, RNF40, NOLC1, CLEC14A, CEP97, DNAAF3, ARSI, ZSWIM6, LONP2, PLEKHG3, ATP12A, SLC38A5, HRH3, POTEM, ENTHD1, SUOX, AXIN1, EDEM3, TOPAZ1, PCSK4, ANKDD1B, ZMYM1, OR6C75, COX6A1, SLC39A1, BBS7, SULT1A1, PRADC1, PCNX1, DNAJC10, SORT1, RORC, DDX31, RUBCN, TRMT1, WDR88, LEKR1, CRHBP, PROM1, MAML1, CABIN1, WDPCP, SENP2, MRPL52, CABS1, CCDC61, MKS1, DDI2, PSG1, SNAPC2, TMPRSS12, PTGR2, EPB41L4B, ANKRD30B, NDOR1, TPR, DOCK4, ORC4, RICTOR, OSBPL9, LDB3, ANKRD34A, SRSF10, ALDH8A1, TYMS, HEPACAM2, KBTBD8, DRG1, ATP13A4, CARD10, F2RL3, ZNF696, SLC26A3, TMEM126A, NR3C2, AREL1, ARRDC3, TMEM63A, ZMYND10, KYAT3, KLHL28, MRTFA, CTXN2, SLA2, RNF38, MARF1, CCDC137, CLCNKA, PATJ, SEPTIN9, FBXL16, MYH1, DGKI, CACNA1F, RAVER2, CSDE1, COL7A1, SIGLEC6, GDF10, KCNN2, SP4, PIEZO2, POTEA, ARHGEF10, TULP1, HIC2, TUT4, LPIN1, SLC17A9, THEM6, ECM2, TNRC6B, PDZD8, ZNF836, MAPK8, IQSEC3, SEMA4B, TRMU, CKM, HIF1A, NELFA, BSN, PPIAL4E, NBPF6, HCST, TMPRSS11B, WHAMM, LVRN, RIPK1, MEI1, ZFP57, USH2A, BIRC7, CD53, SEMA6D, MINDY2, CD70, COL6A6, TTC16, TRIP13, CDH6, FBXL5, CHRNA4, SP7, CACNA1E, GCNA, PSPN, SFT2D3, SUGP1, AR, CDC25A, SSH2, CCDC178, PAX5, BTNL8, AMPH, ILDR1, DUS1L, KHDC1, CHRNA7, ACADSB, MECOM, TEK, GATA5, XIRP2, BICDL2, SETD1B, FES, HPS4, STARD3NL, MUC5B, LMTK1, CELA3B, NANOS3, FURIN, IGSF5, ARSK, GPRC5B, TTLL1, DNAH7, TRANK1, ZNF90, PROC, CEACAM21, GIGYF2, SRSF5, COG1, PARP1, KCNE4, TP63, CTNNAL1, ERV3-1, XPNPEP1, TNS2, STMND1, GDF6, EPHA3, SEMA7A, MUC17, ARMH4, CEACAM3, LGALS9, KCNAB1, OBSCN, LMO7, CPNE8, ENO4, MAP3K6, WNK2, CADM2, TRIOBP, ENOX1, DMRTA2, POLD1, SLC2A4RG, FAM135B, UBR5, BMP7, ZNF347, UGP2, TAF1, CFTR, SYT15, SLC6A16, ALPK3, TEX2, CNOT10, EP300, UBE4B, LRFN4, KIF17, CA12, GFI1, BECN1, RTL3, CLIP3, UTP20, FAM81B, MAMLD1, KNL1, MARCO, PPP1R35, CMYA5, ANGPTL5, AATF, ABCA13, RYBP, TMEM131, AQR, USP29, C18orf63, DGAT2L6, LARP1, NOD1, GPR158, AHDC1, CHCT1, ANKAR, FLNC, ENG, PAK4, EBF4, MZF1, ZNF770, ZNF783, SPATS2L, ANKRD33, SPG11, CSMD3, GAB3, CRYBG2, PATL2, RPUSD3, SLC4A1AP, DNAH2, ZBP1, CHAF1A, BTBD17, NRAP, RC3H1, CDC5L, MAP3K10, SLC1A2, TNK1, SP2, DOCK2, KIAA1614, CUX1, ENTREP2, SIRAL1, DCBLD1, MYEF2, NEU4, TP53, DOHH, FAM111A, SPATA6, SRPK1, GLRX3, ANKMY1, TRAF2, PABPC3, DCTN5, ANKRD61, DHX57, IGSF21, RASGEF1A, PARD6G, SCN3A, PEX16, GNAS, VSTM4, PYGM, GOLGA3, PCDHA7, ADAM30, DYNC2H1, FBXO4, KBTBD13, SLC23A1, PZP, PAFAH1B3, TSEN54, COL4A6, LCE3E, CABLES1, PCDHA11, B4GALNT4, DIP2C, SLC6A7, ZNF547, COX7A2L, TSKS, PRDX6, C1QTNF2, SUSD4, CYP4A22, LRP5, DNAH5, PTMA, SLC22A16, SOX30, DLC1, KIAA1549, BTNL3, ARHGAP24, SAV1, UMODL1, MTR, ADGRB2, SIPA1L3, FIBCD1, NINL, ZSCAN18, POU2AF3, ZNF862, PNLIPRP1, KRT38, UBR4, TGM7, GAK, SRRM5, KRI1, MXRA5, TENM2, MYO1C, SEMA3F, CD209, CYP2C18, ACTG1, PROZ, ADPRM, FRG1, ASCC2, ZNF483, CCDC150, CPOX, SYNC, LRTM3, CHST13, FBL, SH3BP1, EFR3B, COL6A3, ADGRG7, ALDOB, CX3CR1, INPP4B, KRTAP2-4, CCDC17, SPTBN2, NOS3, COL22A1, TSR3, DUOX1, POMT1, TARBP2, CDH8, TAPT1, OR4A5, DYRK1A, USP43, RALGDS, DNAH17, PEX3, KCNMA1, FSTL4, IP6K2, ZNF467, MRGPRG, DHRS7, NOL6, GALNT8, XYLT1, C6orf136, MICAL3, HPS5, PHETA2, CNTNAP3B, RWDD3, SFSWAP, SENP6, ZBTB45, CAND2, EPPK1, DHX58, SF3B1, AS3MT

Column: srep27411-s2.xls-Table_S7-Table_S7_Variant_allele_frequencies_of_driver_mutations
Caption: Supplementary Dataset
Genes (16): KMT2D, NFE2L2, TSC1, ARID2, KMT2C, TP53, KMT2B, KEAP1, PTEN, CTNNB1, AXIN1, PIK3CA, RB1, ARID1A, RPS6KA3, TSC2

Column: srep27411-s2.xls-Table_S8-Unnamed_5
Caption: Supplementary Dataset
Genes (9): CDKN2A, NOTCH1, PTPN11, ADCY1, EGFR, RET, LNPEP, HGF, TP53

Column: srep27411-s2.xls-Table_S9-Unnamed_5
Caption: Supplementary Dataset
Genes (93): GCNA, KYAT3, PLA2G4C, KDM5B, ARMC3, DNAI4, SEMA4D, DISC1, SNCAIP, ADAM30, IRX1, CNOT10, ANAPC1, POTEM, DGKQ, MUC4, OR2L8, NRXN1, AHDC1, WDFY4, TMEM132B, CACHD1, CHCT1, GPR148, DNAH2, HEATR5A, NPTXR, ID4, INTS11, ATP7B, SYNPO, CHRNA7, PTPRB, LCE3E, HCRTR2, AMPH, AP3B2, TRIP13, AS3MT, MYO1H, TTN, PSMD4, UBA1, CRYBG2, MUSK, AKR1D1, TBC1D3G, ARL13B, DIP2C, TRMT1, SLC16A6, SFT2D3, USH2A, HIC2, FBXL16, SLC26A3, FOXD4L5, ENTREP2, SLIT2, SNX13, HSF5, TAPT1, ATR, COL6A6, CLCNKA, TMLHE, GDF6, TMEM63A, COL28A1, PTMA, MMP8, AGAP2, ZZEF1, VIL1, DNAH1, FHIP1B, KIFBP, MAL, SFSWAP, CSDE1, AQR, UTP20, CLPX, TMPRSS12, NDOR1, VWF, CTXN2, PLEKHA8, SENP2, DNAAF3, CDC25A, HPS4, HDAC4

Column: srep27411-s2.xls-Table_S10-Table_S10_Differentially_expressed_genes_between_HCC_cell_lines_and_PDCs
Caption: Supplementary Dataset
Genes (75): ZMYM6, RASA4, FAM227B, DDX50, SIX4, DDX21, GRIN2B, SCML1, ETV3L, NANOG, ABCC8, C5orf24, GASK1A, ACAN, ESR2, CCDC183, MGP, CAPZA3, PSG8, C9, GJD4, MIP, SLC35G5, ZNF714, IBSP, GJB5, LBX2, PNMA3, CDH15, KIAA1614, CSF2RB, COX20, NOX1, IL10RA, LKAAEAR1, TACSTD2, BICDL2, NODAL, EVPLL, PPIAL4G, DDX46, NOS1AP, UQCC2, MMP12, ARPC1A, SIAH3, AASDHPPT, NAA38, TAOK1, GFRA2, CRH, FAM43B, SPATA25, MSH4, ATP6V0D2, CIMIP2C, SLC27A3, SIPA1L3, CDH3, C2CD2L, TMED6, CFAP410, CD86, SYNCRIP, TPSAB1, BARHL1, C1orf226, SLC27A4, OR1L8, PTPN23, CD180, ETV3, CRP, FAM194C, SLC9C1
